Paper: PMC10357481
Gene lists read by software from the paper's tables and supplementary files (Rummagene). Names were converted to human gene symbols, whatever the organism studied; row order is not kept.

Column: IMM-166-249.pdf-6-Unnamed_1
Genes (16): MAGEC2 MDM2 MORC2 NIFK OAS3 PAK2 PARP12 PCBP2 PPP1CA RPA1 SON SRRM2 STAT1 SUPT7L TNS3 TOP2A

Column: IMM-166-249-s001.xlsx-TAA_EV_All_lines-Unnamed_1
Caption: derived from 107 TAA proteins were identified in cell ligandomes of all lines (File **S4**)  File S4TAApep identified in EVs of breast cancer, melanoma and myeloma cell lines  Click here for additional data file
Genes (67): ABCC3 ACTN4 AKAP13 ANKRD17 ANXA2 ATR ATXN2L CCND1 CDC45 CPSF1 CSNK1A1 CTNNB1 DEK EEF2 ERBB2 ETV5 GANAB GCN1 GOLGA3 GPNMB H1-5 HIVEP2 HMOX1 HNRNPL HSDL1 HSPA1B HSPB1 IGF2BP3 ITPR2 JUP LRP1 MACF1 MAGEC2 MDM2 MORC2 NIFK NUP214 OAS3 OGT PAK2 PARP12 PCBP2 POLR2A PPP1CA RPA1 RPTOR SF3B1 SON SRPX SRRM2 STAT1 SUPT7L TAPBP TNS3 TOP2A TOP2B TOR3A TPM4 TPX2 TRIP12 TYMS USP9X VPS13D WNK2 XBP1 XPO1 ZC3H14

Column: IMM-166-249-s001.xlsx-TAA_Cell_All_lines-Unnamed_1
Genes (106): ABCC3 ACTN4 AKAP13 ANKRD17 ANXA2 ARHGAP17 ATR ATXN2L BTBD2 CASP5 CCND1 CDK4 CEP95 CPSF1 CTNNB1 DDR1 DEK DNAJC8 EEF2 ENAH EPHA2 ERBB2 ETV5 FN1 FNDC3B GANAB GCN1 GPNMB H1-5 HERC1 HMOX1 HNRNPL HSPA1A HSPA1B HSPB1 HUWE1 IER3 IGF2BP3 INPP5K IRS2 ITPR2 JUP KLF10 LGALS3BP LRP1 MACF1 MAGEC2 MATN2 MCL1 MDM2 ME1 MEF2D MET MORC2 MUC1 MYC N4BP2 NCOR2 NIFK NPM1 NUP214 OAS3 OGT PAK2 PARP12 PCBP2 PGK1 PLIN2 POLR2A PPP1CA RALGAPB RBM14 RERE RPA1 RPL10A RPS2 RPSA SDCBP SF3B1 SIK1 SON SOX11 SPEN SRPX SRRM2 STAT1 SUPT7L SVIL SZT2 TAPBP TNS3 TOP2A TOP2B TOR3A TPBG TPM4 TRIP12 TYMS USP9X VPS13D WDR46 WNK2 XBP1 XPO1 ZC3H14 ZNF106
